Paper: PMC10322144
Gene lists read by software from the paper's tables and supplementary files (Rummagene). Names were converted to human gene symbols, whatever the organism studied; row order is not kept.

Column: oyad040_suppl_supplementary_tables.docx-1-Co-mutation
Caption: 147 Wilms tumors (Table 1). The median age of the cohort was 62 years (**Supplemental Table S1**)  Click here for additional data file
Genes (29): ATM, BAP1, CCND1, CDKN2A, CDKN2B, CREBBP, DNMT3A, FGF19, FGF3, FGFR3, KDM5C, KDM6A, KMT2D, KRAS, MDM2, MTAP, MTOR, MYC, PBRM1, PIK3CA, PTEN, RB1, SETD2, SMARCB1, TERT, TET2, TP53, TSC1, VHL
